Paper: PMC5801818
Source: Rummagene, which extracts columns of genes from supplementary tables. Genes are given as human symbols even where the study used another organism, and not in the table's order.

Column: main.nxml--Genes
Caption: unknowns and redundant ones, we found that 80 known genes showed differentiation-associated up-regulation (Supplemental **Table 2**)  Using differentiating and non-differentiating cell lines for RT-PCR analysis of genes that showed significantly higher expression levels in colon epithelium compared to fibroblasts.aMEFb (n = 6)Day 2MYLKMYO7BSDCBP2KIF5AKIF12KIF13AKIF21AKIF27RAB15RAB19RAB25RAB27ARAB27B
Genes (13): RAB15, KIF5A, KIF27, KIF12, KIF13A, MYO7B, RAB27A, MYLK, RAB19, SDCBP2, KIF21A, RAB27B, RAB25
